Source: Rummagene, which extracts columns of genes from supplementary tables. Genes are given as human symbols even where the study used another organism, and not in the table's order.

Genes (6): CD274, CD4, CD86, CD8A, MRC1, PTPRC
Column: ADVS-12-2410781-s002.docx-6-Antibody

Paper: PMC11791937
